Paper: PMC5682923
Gene lists read by software from the paper's tables and supplementary files (Rummagene). Names were converted to human gene symbols, whatever the organism studied; row order is not kept.

Column: v1.xml-Table_1-Complex
Genes (5): TFEB, RPS6KB1, SGK1, GRB10, ULK1
